Paper: PMC4394219
Source: Rummagene, which extracts columns of genes from supplementary tables. Genes are given as human symbols even where the study used another organism, and not in the table's order.

Column: jcmm0015-2082-sd3.doc-0-Gene
Caption: 1 hr. Detailed information on PCR, including primer sequences and cycles, is provided in **Table S1**
Genes (9): GAPDH HGF RUNX2 BGLAP SPP1 NFATC1 TNFSF11 MMP9 CTSK
